Gene lists read by software from the paper's tables and supplementary files (Rummagene). Names were converted to human gene symbols, whatever the organism studied; row order is not kept.

Genes (6): ARHGEF7, GTF2H4, SRFBP1, ST13, TP53, ZNF398
Column: pnas.2400657121.sapp.pdf-10-Unnamed_0

Paper: PMC11348272
